Source: Rummagene, which extracts columns of genes from supplementary tables. Genes are given as human symbols even where the study used another organism, and not in the table's order.

Genes (6): AFP, ANPEP, CD24, CD44, GAPDH, PROM1
Column: JCTH-13-015.nxml-Table_1-Gene_name

Paper: PMC11712087
